Paper: PMC9044877
Source: Rummagene, which extracts columns of genes from supplementary tables. Genes are given as human symbols even where the study used another organism, and not in the table's order.

Column: 13059_2022_2668_MOESM2_ESM.xlsx-TableS2-Unnamed_3
Caption: TSS to the genes with the nearest TSS (>5 kb Locus Definition [LocDef]) (Fig. **2**)  Additional file 2: Table S1: Overview of the top 19 EnTDefs, including the ranks, enhancer/enhancer-gene link methods, and basic summary statistics. Table S2: The 31 ENCODE ChIP-seq datasets from 9 completely different cell lines and 14 completely different transcription factors. Table S3: The nine ChIA-PET datasets used for generating cell-type-specific EnTDefs (CT-EnTDefs) and number of TFs assayed by ENCODE ChIP-seq in each particular cell type, which were used to evaluate the performance of the CT-EnTDefs. Table S4: Overview of the seven independent datasets used for the comparative analysis. Table S5: ChIA-PET datasets used by “ChIA” and “Loop” methods to assign enhancer to target genes in a cell-type independent manner (general EnTDefs). Table S6: The 87 ENCODE ChIP-seq datasets used for EnTDef evaluation (evaluation ChIP-seq) (tab 1) and the TF vs. cell type matrix (tab 2). Table S7: The 13 ENCODE ChIP-seq datasets from 4 different cell lines (testing ChIP-seq)
Genes (13): RFX5, ELF1, MAZ, PRDM1, GTF3C1, IRF3, TEAD4, BRCA1, MAFK, ESR1, ARID3A, GATA3, TCF7L2

Column: 13059_2022_2668_MOESM2_ESM.xlsx-TableS6_tab1-Unnamed_3; 13059_2022_2668_MOESM2_ESM.xlsx-TableS6_tab2-Table_S6_The_87_ENCODE_ChIP-seq_datasets_used_for_EnTDef_evaluation_evaluation_ChIP-seq_tab_1_and_the_TF_vs_cell_type_matrix_tab_2
Genes (29): EGR1, TF, RXRA, CEBPB, FOS, TCF12, YY1, REST, ETS1, MAX, BCL3, TAF1, MEF2A, CTCF, USF2, SP1, RAD21, ZBTB33, NFYA, SPI1, SRF, ATF3, JUND, NFYB, TBP, BCL11A, E2F4, NRF1, SIX5

Column: 13059_2022_2668_MOESM2_ESM.xlsx-TableS6_tab1-Unnamed_4
Genes (24): MEF2A, TBP, ETS1, SPI1, BCL3, SRF, TAF1, SP1, ZBTB33, CEBPB, JUN, NFYB, BCL11A, MYC, NFYA, TCF12, ATF3, USF2, SIX5, RXRA, CTCF, REST, EP300, E2F4
